Paper: PMC3651720
Source: Rummagene, which extracts columns of genes from supplementary tables. Genes are given as human symbols even where the study used another organism, and not in the table's order.

Column: 1476-4598-12-37-S1.xls-1-A-List_of_1173_probes_differentially_expressed_in_LB_melanoma_cells_0_5_FC_2
Caption: firstly filtered, in order to avoid analysis of background detection values (see Methods). Overall, **1**  Additional file 1Melanoma cells: gene expression profile results. Excel file composed of three sheet: 1-A, 1-B, 1-C. 1-A: List of 1173 probes differentially expressed in LB24Dagi melanoma cells after 16 hours of exposure to 10 μM D6. The list resulted from the statistical analysis performed by using the BRB-Array Tools as described in the Methods section. Data were filtered by fold change (FC) considering as differentially expressed probes only those showing 0.5 > FC > 2. In column C (Gene symbol) hyperlink to gene annotations from the NCBI Entrez gene database are supplied. 1-B: List of bio-functional categories, identified by Ingenuity Pathway Analysis (IPA) software by analysing the 1173 transcripts modulated in 10 μM D6 treated LB24Dagi melanoma cells (column A). Function annotations (column B), number of genes of the input list involved in each functional category (column E) and their symbol (column F) are shown in the table. Right-tailed Fisher’s exact test has been performed to calculate a p-value (column C) determining the probability that each biological function assigned to the selected transcripts was due to chance. p-values were adjusted for multiple comparisons using the Benjamini-Hochberg correction (column D). 1-C: List of canonical pathways, identified by IPA software by analysing the 1173 transcripts modulated in 10 μM D6 treated LB24Dagi melanoma cells (column A). p-values (calculated using Fisher’s exact test) reflect the probability that the association between the genes in the dataset and the canonical pathway is explained by chance alone (column B). The ratios in column C represent the number of molecules in a given pathway that meet cut-off criteria, divided by total number of molecules that make up that pathway. Genes of the input list involved in each pathway are shown in column D  Click here for file
Genes (950): AAR2, AASDHPPT, ABHD17B, ABHD3, ABL2, ABR, ACSL3, ACTR3B, ACTRT3, ADCK2, ADCY3, ADIPOR2, ADM, ADM2, ADORA2B, AFMID, AFTPH, AGAP3, AHR, AHSA1, AIMP2, AKAP17A, AKAP8L, AKIRIN2, ALDH1B1, ALKBH1, AMHR2, AMY1A, AMY1B, ANAPC13, ANAPC4, ANGEL1, ANGPTL4, ANKFY1, ANKRD1, ANKRD16, ANKRD22, ANKRD37, AP1S1, AP4B1, ARFGAP3, ARHGAP1, ARHGAP30, ARHGAP32, ARHGEF39, ARID3B, ARL14, ARL5B, ARL9, ARRB1, ASB13, ASB3, ASB6, ASCL2, ASNS, ASPM, ASXL1, ATF3, ATF4, ATG101, ATG16L1, ATG4C, ATOSA, ATP5MC1, ATP5MK, ATP6V0E2, ATRIP, AURKA, AURKB, AXIN2, AZIN1, BAG3, BAMBI, BCKDK, BCL10, BCL6, BHLHE40, BMP2, BMP4, BNIP2, BORA, BPGM, BRCA1, BRD3, BRF2, BSDC1, BTG1, BTN2A1, BUB1B, BUD31, C17orf58, C1orf52, C21orf91, C2orf42, C3orf52, C9orf152, C9orf85, CA2, CACYBP, CALCA, CAPRIN1, CAVIN1, CBLL1, CBR3, CBX2, CBX4, CBY1, CCDC51, CCDC59, CCL26, CCN1, CCN2, CCNB1, CCNB2, CCNF, CCNYL1, CCT4, CCT5, CD14, CD55, CD68, CD83, CD99L2, CDC25B, CDC7, CDCA3, CDCA4, CDCA7, CDK11A, CDK4, CDKN1A, CDKN2AIP, CDX2, CELF1, CEMIP2, CENPA, CENPB, CENPF, CEP192, CEP41, CGN, CHAC1, CHAF1B, CHCHD4, CHIC2, CHLSN, CHMP4C, CHORDC1, CISD1, CKAP2L, CKAP5, CLCF1, CLDN2, CLIC4, CLINT1, CLK1, CLK2, CLK3, COA3, COASY, COG2, COG3, COQ10B, COQ8A, COQ9, COX19, COXFA4L3, CPA4, CPAP, CPEB2, CPEB3, CRABP2, CRK, CRYAB, CRYBG2, CSE1L, CSF2, CSK, CSNK1A1, CSNK1G2, CSNK2A2, CSRNP1, CSRP2, CST6, CTC1, CTDSP1, CTDSP2, CTR9, CUTC, CXCL8, CYB5D1, CYBC1, CYTH1, CYTH2, D2HGDH, DAG1, DCAF4, DCAF7, DCP1A, DCTPP1, DCUN1D3, DDIT3, DDIT4, DDX11, DEDD2, DEF8, DENND2C, DEPDC1B, DERL1, DGKQ, DHX32, DHX37, DIMT1, DIS3L, DKC1, DLAT, DLL1, DNAAF5, DNAJA1, DNAJB1, DNAJB14, DNAJB2, DNAJB4, DNAJB6, DNAJB9, DNAJC3, DPH2, DSC2, DSE, DSN1, DUS2, DUSP1, DUSP10, DUSP4, DUSP5, DYRK1A, E2F5, E2F6, E4F1, EAF1, EDN1, EEF2K, EEF2KMT, EFCAB14, EGR3, EIF1, EIF2AK3, EIF2B4, EIF5, ELF3, ELL, ELL2, ELP5, EMG1, EMP1, ENTPD7, EPAS1, EPC1, EPHA1, EPHA2, ERBB2, ERCC1, ERRFI1, ETS1, EVA1C, EXOSC2, F8A1, FADD, FAHD1, FAIM, FAM107B, FAM110A, FAM222A, FAM43A, FAM53C, FAM91A1, FANCG, FARSA, FASTKD4, FASTKD5, FBN2, FBXL15, FBXO28, FBXO32, FBXO7, FBXW11, FGD3, FHOD1, FICD, FKBP4, FOS, FOSB, FOSL1, FOXA1, FOXQ1, FOXRED1, FRS2, FXR1, GABPB2, GADD45A, GADD45B, GALR2, GASK1B, GCLM, GCNT3, GEM, GEMIN4, GEMIN5, GEMIN6, GFPT1, GINS2, GJB3, GLA, GLCE, GLOD4, GLRX, GOLT1B, GOSR2, GOT1, GPATCH4, GPHRB, GPRC5A, GPRC5C, GPRIN2, GRHL3, GSE1, GSKIP, GTF2B, GTF3C2, GTPBP3, H1-0, H2AC18, H2AC6, H2AJ, H2BC12, H2BC5, H3-3B, H3C4, H4C14, H4C3, H4C5, H4C8, HAPSTR1, HBEGF, HBP1, HCCS, HDDC3, HDHD5, HEATR1, HENMT1, HERPUD1, HIRIP3, HLA-B, HMBS, HMOX1, HNRNPD, HNRNPDL, HNRNPR, HOXA10, HOXA13, HOXB7, HOXB8, HROB, HSD3B1, HSPA13, HSPA1A, HSPA1B, HSPA1L, HSPA4, HSPA4L, HSPA5, HSPA6, HSPD1, HSPH1, HYAL2, HYCC2, ICAM2, IER5, IFRD1, IFT38, IGBP1, IGFBP3, IMP3, INSIG1, INTS10, INTS3, INTS5, INTS9, IP6K1, IP6K2, IRAK2, IRF1, IRF6, IRF8, IRS2, ISCA2, ISG20, ITPRIP, IVNS1ABP, JMJD1C, JMJD6, JUN, KAT2A, KBTBD8, KCNK1, KCTD3, KCTD5, KDF1, KDM6A, KHDC4, KHDRBS3, KIF1B, KIF20A, KIF20B, KIT, KLF2, KLF4, KLF5, KLF6, KLHL11, KLHL15, KLHL21, KLHL22, KLHL28, KLHL9, KRT16, KRT34, KRT6A, KRT6C, KRTAP2-1, LAMA3, LAMB3, LAMC2, LAMP2, LAPTM4A, LARP1B, LATS2, LCMT2, LEAP2, LEMD3, LGMN, LIAT1, LIG3, LMNB1, LMNB2, LMOD3, LMTK2, LRFN3, LRP3, LRP5, LRRC20, LRRC26, LRRC45, LRRC8A, LRRC8C, LRSAM1, LSM2, LSMEM1, LTO1, LY96, MACO1, MACROH2A2, MAD2L1BP, MAFF, MAP1LC3B, MAP2K3, MARS2, MATCAP2, MBNL2, MCL1, MCM3, MED10, MED16, MED20, MED26, MEF2D, MEN1, MEPCE, METTL1, METTL13, METTL17, MFAP3, MICB, MIMS1, MIS18BP1, MKNK2, MMACHC, MPHOSPH10, MPZL3, MRPL12, MRPL14, MRPL17, MRPL18, MRPL34, MRPL36, MRPL41, MRPS17, MRPS26, MRTFB, MRTO4, MTAP, MTERF3, MTF1, MTFP1, MTHFD2, MXD1, MYB, MYCBP2, MYLIP, NAIF1, NAP1L4, NAT10, NDEL1, NDP, NDRG1, NDUFAF4, NECTIN2, NELFB, NEU1, NFE2L3, NFKB1, NFX1, NGDN, NHS, NIF3L1, NKD2, NKTR, NKX3-1, NLRP2, NMRAL1, NOC3L, NOC4L, NOCT, NOL11, NOL6, NOL8, NPC1, NPPB, NPRL3, NR2C2AP, NR4A2, NRAS, NSMCE4A, NTRK1, NUAK2, NUDT22, NUP50, NUP85, NXF1, NXT1, ORC5, OSBPL8, OSER1, OSGIN1, OVGP1, OVOL2, OXLD1, P4HA2, PAAF1, PAGR1, PAK1IP1, PALB2, PAQR4, PARD6B, PAXIP1, PBX3, PCNX3, PCYT2, PDCD2L, PDE4D, PDRG1, PDXK, PEA15, PELI1, PEX11B, PFAS, PFKFB3, PGM3, PHLDA2, PHLDB1, PI3, PIGC, PIGM, PIK3R2, PIM1, PIM3, PKMYT1, PKP4, PLAUR, PLK2, PLRG1, PLXNB2, PMAIP1, PMPCA, PNLDC1, PNPLA8, POC1A, POFUT2, POGK, POLA2, POLD3, POLE2, POLQ, POLR1C, POLRMT, POTEM, PPFIBP2, PPM1B, PPM1D, PPP1R14B, PPP1R15A, PPP1R35, PPP2CB, PRDM1, PRKAG2, PRKRIP1, PRMT6, PRNP, PRR15L, PRRC2A, PRSS22, PRSS23, PSMC4, PSMD12, PSME3, PSRC1, PTCD2, PTPN6, PTRH2, PUDP, PUM3, PUS1, PUS7, PYM1, QPCT, QSOX1, RAB11FIP5, RAB17, RAB21, RAB30, RAB40C, RAD54B, RAD54L, RAE1, RAET1G, RAET1L, RAI1, RALGPS2, RANBP1, RASD1, RASSF7, RBM14, RBM24, RBM4, RBMS1, RCAN1, RDH14, REPIN1, RFC5, RGCC, RGS16, RGS2, RHBDF1, RHNO1, RIOK3, RIPK4, RIPOR1, RLF, RMI1, RMND5A, RND1, RND3, RNF103, RNF11, RNF135, RNF19B, RNF26, RNF34, RNF39, RNF4, RNF43, RNF6, RNFT2, RPL13A, RPL28, RPL37, RPP25L, RPS29, RPUSD3, RRP9, RRS1, RTKN, RTN4IP1, RXRA, RYBP, S100P, SAC3D1, SAMD8, SAP18, SBK1, SC5D, SCAF4, SCHIP1, SCML1, SCO2, SDC1, SDC4, SDCBP2, SDE2, SDF2, SDHA, SEC14L1, SEC22C, SEC24A, SEC24D, SELENOK, SELENOS, SENP5, SEPHS1, SERINC1, SERP1, SERPINB8, SERPINE2, SERPINH1, SERTAD1, SERTAD2, SESN2, SFMBT1, SGK1, SGMS2, SH3BP5L, SIVA1, SKP2, SLAMF6, SLC12A2, SLC16A9, SLC25A15, SLC25A25, SLC29A1, SLC29A2, SLC2A1, SLC2A14, SLC2A3, SLC2A8, SLC30A1, SLC38A2, SLC3A2, SLC5A3, SLC7A11, SLU7, SMAD5, SMG8, SMOX, SMYD4, SNAPC4, SNIP1, SNRPB2, SNX17, SOCS1, SOWAHC, SPC25, SPG7, SPIN4, SPOUT1, SPRED2, SPRING1, SPRY1, SPRY4, SPSB1, SPTLC3, SPTY2D1, SQSTM1, SREBF1, SREK1, SRM, SRRD, SRSF4, SRXN1, SSR2, SSU72, ST13, STAM, STAMBPL1, STK17B, STK36, STRADA, STUB1, STX11, STX5, SUV39H1, SYF2, SYNCRIP, SYTL2, TACC3, TAF13, TAF1B, TAF4, TAF6L, TAMM41, TBC1D15, TBC1D23, TBPL1, TCP1, TCTN3, TEDC1, TEDC2, TENT5A, TENT5B, TENT5C, TERF2IP, TES, TEX10, TFAP2A, TFB1M, TFDP1, TFPI, THADA, THBS1, THNSL1, THOC6, TICAM2, TIGD2, TIMM21, TIMM8B, TIPARP, TMEM125, TMEM177, TMEM187, TMEM200A, TMEM203, TMEM217, TMEM31, TMEM52B, TMEM97, TMF1, TNFRSF10B, TNFRSF10D, TNFSF9, TNKS, TNS3, TOP2A, TOR1AIP1, TOR1B, TP53BP2, TP53INP2, TRABD, TRAPPC12, TRIB1, TRIM15, TRIM26, TRIP13, TRNT1, TROAP, TSC22D2, TSC22D3, TSEN2, TSEN54, TTC23, TTF2, TTLL12, TUBB, TUBB2A, TUBB3, TUBE1, TUFT1, TVP23B, TXNL1, TXNRD1, U2AF2, UBA52, UBALD1, UBAP1, UBAP2L, UBC, UBE2D3, UBE2H, UBE2T, UBFD1, UFM1, UGCG, UHRF1, ULBP1, UNG, UNK, UPP1, USP30, USPL1, VASN, VEGFA, VMA12, VPS37B, VPS37D, WDCP, WDR47, WDR5, WDR6, WDSUB1, WFS1, WRAP73, XPC, XPO1, XXYLT1, XYLT2, YIPF5, YOD1, YPEL5, YRDC, YTHDC1, ZBED5, ZBTB14, ZBTB25, ZBTB43, ZBTB9, ZDHHC5, ZFAND2A, ZFAND5, ZFP36, ZFP90, ZFPM1, ZFYVE21, ZMAT5, ZNF143, ZNF16, ZNF165, ZNF18, ZNF20, ZNF224, ZNF239, ZNF266, ZNF268, ZNF274, ZNF275, ZNF317, ZNF337, ZNF394, ZNF408, ZNF410, ZNF460, ZNF503, ZNF622, ZNF669, ZNF703, ZNF707, ZNF778, ZNF791, ZNF823, ZNF93, ZRANB2, ZSWIM1, ZSWIM6

Column: 1476-4598-12-37-S2.xls-B-1-Unnamed_2
Caption: change values (FC) were determined. For each cell population, probes showing FC values above **2**  Additional file 2Fibroblasts: gene expression profile results. Excel file composed of three sheets: 2-A, 2-B, 2-C. 2-A: List of 1883 probes differentially expressed in BJ normal fibroblasts after 16 hours of exposure to 10 μM D6. The list resulted from the statistical analysis performed by using the BRB-Array Tools as described in the Methods section. Data were filtered by fold change (FC) considering as differentially expressed probes only those showing 0.5 > FC > 2. In column C (Gene symbol) hyperlink to gene annotations from the NCBI Entrez gene database are supplied. 2-B: List of bio-functional categories, identified by Ingenuity Pathway Analysis (IPA) software by analysing the 1883 transcripts modulated in 10 μM D6 treated BJ normal fibroblasts (column A). Function annotations (column B), number of genes of the input list involved in each functional category (column E) and their symbol (column F) are shown in the table. Right-tailed Fisher’s exact test has been performed to calculate a p-value (column C) determining the probability that each biological function assigned the selected transcripts was due to chance. p-values were adjusted for multiple comparisons using the Benjamini-Hochberg correction (column D). 2-C: List of canonical pathways, identified by IPA software by analysing the 1883 transcripts modulated in 10 μM D6 treated BJ normal fibroblasts (column A). p-values (calculated using Fisher’s exact test) reflect the probability that the association between the genes in the dataset and the canonical pathway is explained by chance alone (column B). The ratios in column C represent the number of molecules in a given pathway that meet cut-off criteria, divided by total number of molecules that make up that pathway. Genes of the input list involved in each pathway are shown in column D  Click here for file
Genes (1543): AAMDC, AARS1, ABCC5, ABHD17B, ABHD3, ACOT11, ACSL1, ACSL3, ACTC1, ACTL6A, ACTN1, ADAMTS1, ADAMTSL4, ADAR, ADAT1, ADK, ADPRS, AFAP1, AFTPH, AGGF1, AGO3, AHI1, AHR, AHSA1, AIMP2, AJUBA, AKAP13, AKAP17A, AKAP8, AKIRIN2, AKR1C2, AKR1C4, ALAS1, ALDH1B1, ALKBH1, ALPK2, AMD1, ANAPC10, ANAPC4, ANGPT1, ANGPTL2, ANGPTL4, ANKFY1, ANKRD1, ANKRD10, ANKRD11, ANKRD13C, ANKRD50, ANLN, ANPEP, AP1M1, AP3M1, AP5S1, APAF1, APBA3, APBB1IP, APCDD1L, APOD, APPL2, ARAP3, ARC, ARFGAP2, ARFGEF1, ARHGAP1, ARHGAP23, ARHGAP30, ARHGEF17, ARHGEF2, ARHGEF3, ARID3A, ARID3B, ARID5B, ARL1, ARL4A, ARL5B, ARL6IP1, ARL9, ARNT2, ARSJ, ASF1B, ASH2L, ASPM, ASS1, ASXL1, ATF3, ATF4, ATF7IP2, ATG2A, ATIC, ATOH8, ATOSA, ATP1A1, ATP1B1, ATP5MJ, ATP5MK, ATP6V0A1, ATRIP, ATXN1, ATXN2, AUNIP, AURKB, AUTS2, AVPI1, AXIN2, AZIN1, B3GNT2, B4GALT7, BAG3, BAIAP2, BAMBI, BAX, BAZ1A, BCAR1, BCAR3, BCCIP, BCKDK, BCL10, BCL2L1, BCL3, BCL6, BCL9L, BCLAF1, BDNF, BEX1, BEX2, BHLHE40, BIRC2, BIRC5, BLCAP, BMP2, BMP4, BNC1, BOD1, BPGM, BRAT1, BRD2, BRD7, BRD9, BRF2, BRI3BP, BRPF1, BRSK1, BRWD1, BTF3, BTF3L4, BTG1, BTG2, BTG3, BTLA, BTN2A1, BUB1, BZW1, BZW2, C11orf68, C19orf12, C1R, C1S, C1orf116, C1orf162, C1orf52, C1orf54, C21orf91, C2orf42, C3orf52, C6orf52, C8orf58, C9orf152, CA2, CACYBP, CALB2, CALHM2, CAMTA1, CAPRIN1, CASP2, CAV2, CBFB, CBLL1, CBX4, CBY1, CCBE1, CCDC59, CCDC71, CCDC85A, CCDC9B, CCL2, CCL26, CCN1, CCNA2, CCNB1IP1, CCNB2, CCNC, CCND1, CCNK, CCT4, CCT6A, CD14, CD24, CD248, CD44, CD55, CD59, CD83, CDC16, CDC20, CDC42EP2, CDC42EP3, CDC45, CDCA3, CDCA4, CDCA5, CDCA7, CDCA8, CDH2, CDK2, CDK4, CDK5R1, CDK5RAP1, CDK6, CDK7, CDK9, CDKN1A, CDKN2AIP, CDKN2B, CDKN2C, CDR2, CDT1, CEBPA, CEBPD, CENPB, CENPF, CENPK, CENPM, CENPQ, CENPW, CEP55, CFAP20, CFH, CFLAR, CH25H, CHAF1B, CHAMP1, CHCHD7, CHEK1, CHKA, CHMP6, CHN1, CHORDC1, CHST14, CISD1, CITED2, CITED4, CKAP2, CKAP2L, CKLF, CKS2, CLDN11, CLDN15, CLEC2D, CLINT1, CLK1, CLK2, CLMP, CLP1, CNDP2, CNNM4, CNOT11, COA3, COASY, COG2, COG3, COL8A1, COMMD2, COQ8A, COQ9, CORO1C, COX19, CPA4, CPEB2, CPEB3, CPEB4, CPLX4, CPQ, CPSF2, CPSF3, CPT2, CPZ, CRADD, CRBN, CREB3L2, CRY1, CRYAB, CSE1L, CSK, CSNK1D, CSNK2A2, CSRNP1, CSRNP2, CSTF3, CTDSP1, CTDSP2, CTH, CTHRC1, CTR9, CTSF, CTSH, CTSK, CTTNBP2NL, CUEDC1, CUTC, CXCL16, CXCL8, CXXC5, CXorf38, CYB561D2, CYB5A, CYREN, CYTH1, DAB2, DACT1, DAPK3, DBT, DCAF7, DCLK2, DCN, DCP1A, DCTPP1, DCUN1D5, DDIT3, DDX19A, DDX21, DDX24, DDX3X, DEDD2, DENND2B, DEPDC7, DERA, DERPC, DHDH, DHX32, DIMT1, DIO2, DIPK2A, DKK1, DLD, DLGAP5, DLL1, DNAAF5, DNAJA1, DNAJA3, DNAJA4, DNAJB1, DNAJB4, DNAJB9, DNAJC14, DNAJC3, DNAJC9, DNMT1, DOCK10, DOLK, DOLPP1, DOP1B, DPY30, DRAM1, DSEL, DSN1, DTL, DTWD1, DUS2, DUSP10, DUSP2, DUSP5, DYRK3, E2F2, E2F6, E4F1, EAF1, EAF2, ECD, ECE2, ECHDC3, ECM1, ECPAS, ECT2, EEF1E1, EEF2K, EEF2KMT, EFNB1, EFNB2, EFTUD2, EGR2, EGR3, EIF1B, EIF2AK3, EIF4A3, EIF4EBP2, EIF4H, EIF5, EIPR1, ELL2, ELOA, ELOVL4, ELP5, EMG1, EMILIN1, ENC1, ENSA, EP400, EPC1, EPHA2, EPM2AIP1, ERAL1, ERBB2, ERLEC1, ERN1, ERO1B, ERRFI1, ESPNL, ETF1, ETNK1, ETS2, ETV5, ETV6, EXO1, EXOG, EXOSC10, EXOSC2, EXOSC3, EXOSC7, EXOSC9, EXT1, FAAP100, FABP5, FADD, FAHD1, FAIM, FAM111A, FAM135A, FAM167A, FAM20C, FAM217B, FAM222A, FAM50B, FAM91A1, FANCD2, FANCE, FANCG, FAR2, FARSA, FASTKD5, FBXL2, FBXL3, FBXL5, FBXO30, FBXO31, FBXO32, FBXO33, FBXO38, FBXO4, FBXO5, FEZ2, FGF2, FGFR1OP2, FH, FIRRM, FKBP4, FLCN, FLRT2, FLRT3, FMN2, FN3KRP, FNTB, FOSB, FOXA1, FOXA3, FOXD2, FOXK1, FOXQ1, FOXRED1, FRAT2, FRMD6, FUT8, FXR1, FXYD5, FZD2, FZD4, FZD9, GABBR2, GABRE, GADD45A, GADD45B, GADD45G, GAL, GALE, GARRE1, GAS1, GATA2, GATD3, GBF1, GCC1, GCDH, GCH1, GCM1, GCN1, GCNT1, GDF15, GEM, GEMIN4, GEMIN6, GFM1, GFPT2, GINS2, GK, GLA, GLI2, GLOD4, GLRX2, GMPPB, GOLGA3, GON4L, GON7, GOT1, GPATCH2, GPBP1, GPER1, GPHRB, GPN1, GPN2, GPNMB, GPR137C, GPR37, GPX3, GRAMD2B, GREM1, GREM2, GRPEL1, GSE1, GSKIP, GSTM3, GSTO1, GTF2B, GTF2E2, GTF2H4, GTF3C2, GTPBP3, GTPBP8, GZF1, H1-0, H1-10, H2AC18, H2AC20, H2AC25, H2AC6, H2BC12, H3-3B, H4C3, H4C5, H4C8, HAPSTR1, HAUS7, HBEGF, HBP1, HCFC1, HDDC3, HDHD5, HEATR1, HELLS, HELZ2, HEMK2, HEPH, HERC4, HERC5, HERPUD1, HES6, HEY1, HEY2, HIC2, HIRIP3, HLX, HMBS, HMGCL, HMGCR, HMGCS1, HMOX1, HNRNPC, HNRNPD, HNRNPDL, HNRNPH1, HNRNPR, HOXA10, HOXA13, HOXA5, HOXD1, HPF1, HPS6, HROB, HSP90AA1, HSP90AB1, HSPA12A, HSPA1A, HSPA1B, HSPA1L, HSPA4, HSPA4L, HSPA5, HSPA6, HSPA8, HSPA9, HSPB8, HSPBAP1, HSPD1, HSPE1, HSPH1, HYAL2, HYLS1, ID1, ID3, IDH1, IDI1, IER5, IFIT1, IFIT2, IFIT3, IFNGR2, IFRD1, IGBP1, IGFBP5, IKBKG, IL11, IL12A, IL1B, IL6, IL7R, IMP3, IMPA2, ING1, INHBB, INSIG1, INTS9, IP6K2, IPO11, IQCB1, IQCK, IQCN, IRAK2, IRF9, IRX2, IRX5, ISCA2, ISL1, ITCH, ITFG2, ITGB5, ITSN1, IVNS1ABP, JADE1, JAG1, JARID2, JMJD6, JPT1, KANK1, KANK2, KATNAL1, KBTBD8, KCNG3, KCNJ8, KCNK1, KCNK12, KCNK2, KCNK6, KCNS3, KCTD20, KCTD5, KEAP1, KHDC4, KHDRBS3, KIAA1549L, KIF11, KIF18A, KIF1B, KIF20A, KIF20B, KIF2C, KIFC1, KISS1, KITLG, KLF2, KLF4, KLF5, KLF9, KLHDC2, KLHDC3, KLHL12, KLHL21, KLHL22, KLHL28, KLHL9, KNTC1, KPNA3, KRT34, KRT81, KRT86, KRTAP1-3, KRTAP1-5, KRTAP4-12, L3HYPDH, L3MBTL2, LAMA2, LAMA5, LARP1B, LCMT2, LEAP2, LEF1, LEMD3, LEO1, LETMD1, LIAT1, LIMS2, LIPG, LIX1L, LMCD1, LMNB1, LMNB2, LMTK3, LNPK, LONP2, LPAR1, LPXN, LRATD2, LRFN3, LRP8, LRRC42, LRRC57, LRRC8C, LRSAM1, LSM5, LSMEM1, LYAR, LZTR1, MACIR, MACO1, MACROH2A2, MAD2L1, MAF, MAFB, MAFF, MAGEE1, MAGOH, MAL, MALL, MALSU1, MAP1LC3B, MAP3K6, MAP3K8, MAP7D1, MAPK7, MAPRE2, MARCKS, MARCKSL1, MATCAP2, MB21D2, MBNL1, MBNL2, MCL1, MCM10, MCM2, MCM3, MCM4, MCM5, MCM6, MCM7, MCRS1, MED16, MED20, MED22, MED26, MED4, MED6, MED7, MEIS1, MEIS2, MELK, MEPCE, METTL17, METTL5, MEX3B, MFAP1, MFAP3, MIDEAS, MIMS1, MKLN1, MKX, MLF1, MLKL, MLLT10, MLLT11, MLPH, MLX, MMACHC, MMP10, MMP12, MN1, MNT, MOAP1, MOB3A, MOCOS, MOCS1, MOSMO, MPHOSPH10, MRGBP, MRGPRF, MRPL12, MRPL14, MRPL15, MRPL17, MRPL18, MRPL34, MRPL38, MRPL46, MRPL55, MRPS12, MRPS16, MRPS17, MRPS26, MRTFA, MSX1, MT1A, MT1E, MT1G, MT2A, MTF1, MTFP1, MUC1, MXD1, MYB, MYLIP, MYO10, MYO1B, NAIF1, NAMPT, NAP1L4, NAT10, NAV1, NAV2, NAV3, NDC80, NDST2, NDUFAB1, NDUFV2, NEDD1, NEFM, NEK6, NEK7, NELFB, NET1, NEU1, NEXN, NFIC, NFKBIZ, NFX1, NFXL1, NGDN, NGF, NHERF1, NIBAN2, NIF3L1, NKRF, NKTR, NKX3-1, NKX3-2, NLRX1, NMRAL1, NMT2, NOAZFP, NOC3L, NOL7, NOP58, NPAS1, NPR3, NPRL3, NPTX2, NR2C2AP, NR2F2, NR2F6, NR4A2, NRIP1, NRP1, NSL1, NSMCE4A, NSUN4, NT5E, NTRK1, NUAK1, NUDCD3, NUP107, NUP37, NUP43, NUP62, NUP85, NUP93, NUSAP1, NXF1, NXT2, OGFR, OIP5, OLFM4, OR51T1, ORC5, OS9, OSBP, OSBPL1A, OSBPL5, OSBPL9, OSER1, OSGIN1, OSR1, OSR2, OTUD1, OVGP1, OXTR, P3H2, P3H4, PAAF1, PABPN1, PACSIN2, PAFAH1B1, PAGR1, PALM, PAPOLA, PAQR4, PARN, PARP1, PARP4, PARP8, PARP9, PBK, PCBD1, PCCA, PCCB, PCDH10, PCDH19, PCDH7, PCED1B, PCF11, PCID2, PCK2, PCLAF, PCNA, PCNT, PDCL3, PDE1C, PDE5A, PDGFRA, PDHB, PDIA5, PDK4, PDRG1, PDS5B, PDZD8, PELI1, PELI2, PEX11B, PEX14, PFAS, PFKFB3, PGF, PHF23, PHF3, PHLDA1, PHLDA2, PHLDB1, PHLDB2, PI4K2B, PIAS4, PIGA, PIM2, PIM3, PITX2, PKMYT1, PLAAT4, PLAGL1, PLAGL2, PLAUR, PLEC, PLEKHA2, PLEKHF1, PLGLB1, PLK2, PLK4, PLPP3, PLPP6, PMAIP1, PMEPA1, PMPCA, PNLDC1, PNPLA8, PNRC2, POC1A, POC5, POGK, POLA2, POLE2, POLG, POLR2C, POLR3H, POLRMT, POR, PPARG, PPCS, PPFIBP2, PPIL1, PPM1D, PPP1R10, PPP1R14B, PPP1R15A, PPP1R35, PPP2CB, PPP2R3A, PRDM8, PRDX6, PRIM1, PRKAA1, PRKD1, PRKRIP1, PRMT6, PRORP, PRPF31, PRRC2A, PRRX1, PRRX2, PSMC3IP, PSMD12, PSRC1, PTBP2, PTBP3, PTCD2, PTGER2, PTGER4, PTGES3, PTGR3, PTGS1, PTHLH, PTK2, PTP4A1, PTPRF, PUDP, PUF60, PUM1, PUM3, PUS1, PYCR2, QPCT, QPRT, RAB23, RAB33A, RAB35, RAB3B, RAB3IP, RAB40C, RACGAP1, RAD23B, RAD51, RAD51AP1, RAD51C, RAE1, RAI1, RANBP1, RANBP3, RANBP6, RANGAP1, RARRES2, RASA1, RASD1, RASL11B, RASSF7, RBBP5, RBM12, RBM14, RBM24, RBM38, RBM4, RCAN2, RDH10, RDH14, RELB, REV1, RFC2, RFC3, RFC4, RFC5, RFLNB, RFXANK, RGCC, RGS10, RGS12, RGS16, RGS2, RGS4, RHBDF1, RHNO1, RHOG, RHPN2, RIC8A, RIOK2, RIOK3, RIPOR1, RIPOR2, RIT1, RLF, RLIG1, RMI1, RMI2, RNASEH2A, RNASEL, RNF113A, RNF14, RNF148, RNF149, RNF152, RNF19B, RNF213, RNF216, RNF220, RNF26, RNF34, RNF38, RNF4, RNF6, RO60, RP9, RPA2, RPE, RPL13A, RPL14, RPL17, RPL28, RPL29, RPL32, RPL34, RPL37, RPL41, RPL9, RPS29, RPS4Y2, RPS7, RPUSD3, RRAD, RRAGA, RRM1, RRM2, RRP7A, RSBN1, RSRC2, RSRP1, RTKN, RTL10, RTN3, RTN4IP1, RUNDC1, RUNX1, RWDD1, RXRA, RYBP, S100P, S1PR3, SAAL1, SACK1D, SAFB2, SAMD8, SAMD9, SAP130, SAP18, SASH1, SAT1, SAT2, SBSN, SCHIP1, SCML1, SDCBP, SDE2, SDF2, SDHA, SEC22C, SEC24A, SELENOK, SELENOP, SERP1, SERPINC1, SERPINF1, SERTAD1, SESN2, SETD4, SEZ6L2, SFMBT1, SFRP1, SFXN1, SGK1, SGSH, SH2D4A, SH3BP4, SHISA2, SHMT1, SHPK, SHROOM3, SHTN1, SIAH2, SIPA1, SIPA1L2, SIRT4, SIVA1, SIX4, SLC11A2, SLC16A3, SLC16A5, SLC25A25, SLC25A3, SLC25A36, SLC25A44, SLC2A1, SLC2A10, SLC2A14, SLC2A3, SLC35F2, SLC3A2, SLC7A1, SLFN11, SLU7, SLX4, SMAD3, SMAD5, SMAD6, SMARCA4, SMARCAD1, SMARCAL1, SMC2, SMOX, SMYD4, SNAI1, SNAPC4, SNCAIP, SNIP1, SNRPB2, SNRPG, SNUPN, SNX33, SOCS1, SOCS2, SOCS5, SOD2, SOX8, SOX9, SP1, SP3, SPAG9, SPATA2, SPC25, SPDL1, SPECC1L, SPG11, SPG7, SPOP, SPOUT1, SPRY1, SPRY4, SPRYD3, SPTY2D1, SQSTM1, SRBD1, SREBF1, SRSF1, SRSF4, SRXN1, SSR2, SST, SSTR1, ST13, ST7, STAMBP, STAMBPL1, STARD13, STAT1, STAT2, STAU2, STC1, STC2, STIP1, STK17B, STK26, STK4, STN1, STRADA, STRIP1, STX11, STX3, STX4, SULF1, SUPV3L1, SUV39H1, SYNC, SYNCRIP, SYNM, SYNPO2, SYPL2, TAC1, TACSTD2, TAF1B, TAF6L, TAF7, TAGLN3, TAMALIN, TAMM41, TBC1D14, TBC1D2, TBC1D20, TBK1, TBPL1, TCEAL7, TCIM, TCP1, TDG, TEDC2, TENT5A, TENT5C, TERF2IP, TEX10, TFAM, TFAP2C, TFB1M, TFB2M, TFIP11, TFPI2, TGM2, THADA, TICAM2, TIGD2, TIGD5, TIMELESS, TLE4, TM2D2, TM2D3, TMED1, TMEFF2, TMEM119, TMEM154, TMEM181, TMEM185B, TMEM203, TMEM237, TMEM31, TMEM38B, TMEM39B, TMEM42, TMEM43, TMEM51, TMEM8B, TMF1, TMPO, TNFAIP1, TNFAIP3, TNFAIP6, TNFRSF10B, TNFRSF10D, TNFRSF11B, TNFRSF1A, TNFRSF21, TNFSF4, TNFSF9, TNRC6B, TNS3, TOP2A, TOP3B, TP53BP1, TPD52L1, TPM1, TPRN, TRABD, TRADD, TRAFD1, TRAK1, TRAM2, TRAPPC11, TRAPPC12, TRIB1, TRIM26, TRIM33, TRIM39, TRIP13, TRMT11, TRNT1, TRPC4AP, TRRAP, TSC22D1, TSC22D3, TSEN2, TSEN34, TSHZ1, TSPAN5, TSPYL2, TTC23, TTC5, TTC8, TTK, TUBB, TUBB2A, TUBB2B, TUBB6, TUBE1, TUBG1, TUBGCP5, TUFT1, TWIST2, TXLNA, TXNIP, TXNL1, TXNL4B, TYMS, TYSND1, TYW2, UBA52, UBAP2L, UBASH3B, UBC, UBE2C, UBE2I, UBE2T, UBN1, UFD1, UGDH, UHRF1, ULBP1, UNG, UNK, UPP1, UQCC1, UQCRH, USP30, USP38, USPL1, UTP11, VAMP1, VAMP8, VARS1, VARS2, VCPKMT, VEGFA, VEGFC, VEZF1, VGLL3, VPS25, VPS33A, VPS33B, VPS37B, VPS37D, VSIR, WDR18, WDR33, WDR4, WDR47, WDR55, WDR6, WDR7, WFS1, WNT5A, WNT5B, WRAP73, XIRP1, XPC, XPO1, XPO4, XYLT2, YAP1, YEATS2, YEATS4, YOD1, YRDC, YTHDC1, YWHAG, ZBED5, ZBTB11, ZBTB4, ZBTB43, ZC3H12A, ZC3H3, ZC3H4, ZDHHC17, ZFAND2A, ZFAND6, ZFPM1, ZFYVE26, ZGPAT, ZHX3, ZMIZ1, ZMYM1, ZNF143, ZNF16, ZNF175, ZNF189, ZNF2, ZNF20, ZNF200, ZNF207, ZNF211, ZNF217, ZNF22, ZNF256, ZNF260, ZNF263, ZNF266, ZNF274, ZNF275, ZNF280C, ZNF281, ZNF296, ZNF318, ZNF35, ZNF385A, ZNF394, ZNF395, ZNF408, ZNF439, ZNF443, ZNF473, ZNF503, ZNF550, ZNF597, ZNF622, ZNF669, ZNF670, ZNF679, ZNF703, ZNF721, ZNF75A, ZNF75D, ZNF791, ZNF823, ZNF839, ZP3, ZRANB2, ZSCAN26, ZSCAN5A, ZSCAN9, ZSWIM1, ZWILCH, ZWINT

Column: 1476-4598-12-37.nxml--GENE
Caption: most over-expressed transcript in melanoma treated cells with a FC value of 368.61 (Table **4**)  Melanoma modulated genesHSPA6HSPA1ACDKN1ADDIT3GADD45AGADD45BPMAIP1BCL10TP53BP2CCNFKITCDK4CCNB1CDC25BNFKB1PIK3R2
Genes (16): BCL10, CCNB1, CCNF, CDC25B, CDK4, CDKN1A, DDIT3, GADD45A, GADD45B, HSPA1A, HSPA6, KIT, NFKB1, PIK3R2, PMAIP1, TP53BP2
